Paper: PMC11605469 (part 2 of 3)
Gene lists read by software from the paper's tables and supplementary files (Rummagene). Names were converted to human gene symbols, whatever the organism studied; row order is not kept.

Column: mmc1.xlsx-Table_S11-Unnamed_4
Genes (842): WDR74 PTGER2 PIK3CD ARHGEF6 PIK3R5 AKAP17A GANAB FKBP8 SRRM2 BLOC1S1 CORO1A HDGF MAPK1 CD55 DCAF5 CLSTN1 ZRANB2 KRT10 BRD4 RELA IL10RA SMAP2 LCP1 CABIN1 CYTH1 YME1L1 NUFIP2 PTPRC ETS1 MYO9B STUB1 IL32 CAPN15 CDKN2D YPEL3 RAB29 ITGAM MYOM2 SBDS CSDE1 RNMT MAZ BAZ1A HNRNPUL1 ERCC5 MED15 CYB561D2 TGFBR2 FTH1 FDFT1 KLF13 PTEN STIM2 UQCRB RASA3 CALR DCAF7 FBXW5 CD300A VPS37B ARHGAP25 ZMYND11 PIK3AP1 CCNL1 LNPEP FAM107B SLC38A2 ERN1 CD52 SELPLG PLEKHG3 CBLB TNFRSF1A S100A11 TMEM248 SLFN5 EOMES DDX3X GK5 CTNNB1 SRSF2 OSBPL5 PRRC2B SPTAN1 CCND3 SYTL2 PPP1R15A MFSD11 TAGAP OGFR HLA-C FNTA PRKCB GNAI2 PARP4 URI1 PRR5L WAC SBF1 ZFAND3 PXN STT3B NONO THEMIS2 ARHGEF3 NBEAL2 MORF4L1 CD164 CD6 PRRC2C PLCB2 GBP4 STOM TRIM33 ZC3H15 ITGB7 SPTBN1 HEXD CLTC TUBB MZT2B TRA2A LSM14A CDC42SE1 RESF1 GSK3A NKTR AP3D1 CYTH4 RAD21 AKR1C3 PCBP2 ANXA11 PTP4A2 SLC15A4 SSU72 TUBA1B PPP3R1 JUND CD7 XBP1 SLAMF6 CCNH KIF21B WDR1 CMIP SRSF10 POM121 ZFP36L1 LUC7L3 CLTA S1PR4 PPDPF GBP2 ADAR OSBPL8 LIME1 IQGAP2 COPG1 STK24 GZMH PSD4 KLRC3 PNRC1 CHD3 ARHGAP45 LRP10 CNN2 KHDRBS1 ARHGEF18 PPP1R2 BTG1 SF3B1 TIPARP PKN1 NCOA4 MOGS DOCK11 CD69 HBB N4BP2L2 ARPC1B CD74 OFD1 CD81 DGKZ UCP2 HNRNPU ATP5ME CD48 ERGIC1 HSP90AB1 HNRNPR RABGAP1L ANKRD13D TRIM28 BRD2 PRDM1 ARCN1 NFATC2 MYO1F HACD4 SELENOH C12orf57 PPP1R18 PSMD2 TSC22D3 LPGAT1 ARIH1 EIF4A3 RASSF5 PARP10 DPP9 TM9SF2 PRF1 GLRX5 LCP2 ZFP36 CIRBP DIAPH1 TUBB4B REST FAM120A HMGB1 ANKRD11 METRNL FYRD1 KIR2DS4 ZFR CASP8 VAV3 CDV3 MYH9 USP34 LPCAT1 NSMCE3 HSPA5 RAC2 ITGAX ANXA1 HMGN3 ARL5A DENND4C UBTF SET TAP1 XCL2 EIF4G3 INTS6 SRGN OGT CMTM3 HNRNPK KIAA2013 PCF11 SRRM1 GAK HOPX SF3B4 EIF5B IFITM1 GNA13 GRK2 PTPRJ SNRK FAM117A RASAL3 RAB5B TNFRSF1B ERICH1 BCL7C HLA-DRB5 ARF6 PSMB8 MYO1G AAK1 PNISR XRCC5 RAB18 PTPRA SAT2 PTPN12 CD53 KTN1 CDKN1B SNF8 PICALM PDE7A ITGAL PTBP1 SYNE2 NFATC3 NME3 SSBP4 CX3CR1 HLA-F FOSL2 LASP1 SMAD2 PIM1 PECAM1 UBE2S UBXN4 GSN PPP3CC RAB5IF RBM39 ITPRIP ARPC2 ARPC5 UTRN EMB PDCD4 SMARCA2 EIF1 HNRNPAB JUN APOBEC3C SLC2A4RG RGS3 ZBTB16 EIF4EBP2 PLCB1 HLA-A LCK LAIR1 CHST11 MAT2A ALDOA MZT2A NEMF VCP ARFGEF1 PLCG2 NEDD9 ROMO1 MTSS1 BAG6 EIF4G1 BCL2L1 EWSR1 CLPTM1L ITGA5 GMIP TOP2B DOCK2 MCM3AP SPEN ZFC3H1 CAPNS1 SLK ESYT2 HIPK1 PRKACB GNB2 ATM RBL2 SF3A1 BTN3A3 ADD1 RAD23B FGFBP2 LEPROTL1 CLK1 MOB4 RBM15B RIN3 RWDD1 DDIT4 RIPOR2 ERAP1 ACAP1 FGR CXXC5 APOL6 FCRL6 AMD1 CCL4 ZBP1 DAZAP1 CSK FCGR3A CYTIP ARHGAP30 RRAS2 SECISBP2 MIDN KPNA4 ARHGAP1 ITGA4 PTGER4 PGK1 FLNA WASF2 SLAMF7 GADD45B VPS26B SEMA4D PRMT2 EIF4A1 S100A6 CAPRIN1 TRIM22 BZW1 SPN DDX46 WHAMM ARHGAP9 RAB8B NIN IKZF1 STAT1 KLF2 THAP11 RAPGEF1 HSPA8 LFNG IRF2BP2 TLE1 BOD1L1 ARL6IP5 TGFBR1 CMPK1 TRANK1 INPP5D TMA7 INPP4A PPP2R5A PACS1 TLE4 GIMAP6 ATF7IP TTC19 PPP4R3A ATP5F1B GDI1 SETX KRTCAP2 STK10 PDE4D MMP24OS POLR2A CCDC88C SUPT6H MAP7D1 GSPT1 ARRB2 SRSF11 RAP1B QRICH1 STK39 LAMP1 PAK2 HIPK2 CTSC KLF6 RBM38 MAP2K2 APOBEC3G TMED2 MPHOSPH8 RBMS1 NCOA1 MCL1 IFITM3 MXD4 STAT3 GLCCI1 TBX21 RAC1 MATK MVP ZNF652 NFKBIB AXIN1 PIP4K2A MGAT1 SAT1 S1PR5 RNF44 CYCS NAP1L4 IL2RB S1PR1 AKT1 SSBP3 PCBP1 AKAP8L UBB MAN1A1 RFTN1 PYURF NCAM1 CD3E SYNC RNF166 ZFP36L2 CITED2 TMEM259 SERTAD1 CARD11 PDCD7 PPP1R35 TOMM5 IFNGR1 SAMHD1 GRK6 BHLHE40 CUL3 NDUFA11 ZNF276 ADGRE5 MYBL1 MTPN SIGLEC7 HP1BP3 SSB GNAS DDX5 SH2D1B ATRX NUMA1 ANXA6 C18orf32 MIF CCDC12 PDIA3 GNB1 GATA3 CXCR2 QKI MTA2 GIMAP7 PRKX LAIR2 MKNK2 UBA1 PDS5A FXYD5 SCAMP2 PRPF8 ACLY MAT2B HEXIM1 CPD ATP2B4 IL18RAP ADAM8 SUN2 EZR GHITM KIDINS220 WTAP ITCH DDX21 TRAPPC10 EPC1 SPON2 ALYREF ILK TM9SF3 ARHGAP26 CTDNEP1 U2SURP SNX3 MARCKSL1 PTK2B COPB2 SETD2 PIK3CG PPP6R1 CSNK1G2 MAPRE2 STK17B AHNAK VASP ARID5A BAX SERINC3 RNF130 NDUFAF3 LIMK1 PFDN5 PPM1K RAB2A HDAC1 DYRK2 GLG1 ACTN4 MAP4 GBP5 VCL PRRC2A PLEK PLEKHF1 DNM2 AUTS2 ARHGDIA ATXN2L CCT5 VPS13C KMT2A PABPN1 PARP8 HFE TAF10 TNKS2 ACAP2 MT2A COPA IER5 CD247 EIF5 GOLPH3 TSR3 SH2D2A JUNB CYB5R3 JADE2 DUS1L MYLIP GDI2 TRA2B PFKL GLS RALBP1 NR4A2 SF3B3 PSAP SLFN12L PMAIP1 CEMIP2 JAK1 DYNLRB1 PTPN6 PLCL2 SLC2A3 EEF1A1 ABHD17A GZMB TTC38 IRF1 ACADVL EFHD2 ZBTB1 CCDC88B FERMT3 CCM2 FAU FCMR MSN MAP3K8 VOPP1 CYBC1 ACTR3 CYFIP2 HNRNPF SRSF7 PPP2R1A MBP HMGN2 CTDSP1 CDK13 KLF3 PRNP PABPC1 CCL4L2 RUNX3 CDK17 STK17A CBX4 SYNCRIP ACTG1 YPEL5 SFPQ ARHGEF1 CEBPD TLN1 TUBA1A PTGDR SHISA5 BTG2 CAPN1 CCNY G3BP1 MTDH SCML4 WAS ATP2A3 MACF1 SIPA1 SRSF9 MED10 RNPEPL1 NCKAP1L SERINC1 REL FOS PRKCH DUSP2 ATP6V0D1 PURA DUSP1 OGA IL16 FLI1 NDUFS2 BRD7 SASH3 USP24 TNFAIP3 MARK2 G6PD SELL AKAP9 SAMD3 DOK2 YWHAB RNF187 PREX1 MAPKAPK2 CPSF6 ADA2 YWHAZ LITAF GORASP2 TXNL4A NFKBIZ FURIN EHD1 TAPBP RBBP4 NFKB1 ATP5F1A CCDC69 TSC22D4 SYTL1 IQGAP1 SLC38A10 GIMAP4 PTPN18 WSB1 KDM4C MCTP2 MAPK1IP1L UBALD2 ZAP70 ATP11B NLRC3 ARHGAP27 GPI CAP1 E2F4 IGF2R ADAM10 FCRL3 WIPF1 FAM50A SETD3 TSPYL2 DNAJB1 S100A4 SND1 SUZ12 SMARCC1 BIN1 JARID2 PI4KA CALM2 UBE2M TSPAN14 CTCF TASOR CXCR4 KLRF1 APMAP TCEA1 FGD3 NUP210 AKNA ARL4C UBN1 KLRG1 ROCK1 SLC44A2 CHST2 CEBPB IER2 FYN ZBTB7A EEF2 GATAD2A NFKBIA ESYT1 CYBA TNFAIP8 HNRNPH1 PTPRCAP ARAP1 LLGL2 NHERF1 B4GALT1 HERPUD1 CTBP1 LYN CSRNP1 ADH5 FUS RNF126 UBE2J1 PBRM1 LAPTM5 HNRNPL ADGRG1 SRP14 EAPP RNF220 FYB1 TMSB10 UBA52 GABARAP GOLGA4 HNRNPD RASGRP1 UBE2R2 CCL3 DENND2D NME2 ORAI1 TAGLN2 CHD1 FMNL1 EIF3B PITPNC1 WDR82 ACTR2 MEX3C PCSK7 DDB1 ABI3 TXNIP ARL8A

Column: mmc1.xlsx-Table_S13-Unnamed_1
Genes (2277): ATPAF1 MED29 STAT3 MBD6 PRDX5 PELI3 INTS6L NSMF CTSK WDR43 PHF19 ARHGAP6 FNDC3B RALGAPA2 ADIPOR1 NR3C2 SMAD5 PROSER2 SLITRK4 TRIM8 FBP1 MOB3A SPRY1 EIF3B TGIF1 SLC71A1 SLC2A3 EML4 XAF1 LTBP1 GSK3B HS6ST1 MFSD11 ZNF250 CDKN1B IER2 CASK UBAP2L SRSF7 CREBBP UBE2E2 PARP8 KIF9 SLAIN1 CBL FBXO28 PHC3 JAK1 TNFRSF10A FAM117B GPR137C NCLN SAMD8 SERF2 MAPRE2 PREX1 EPHB2 OPRL1 ARHGEF18 MAP3K5 BAZ1B REL USP22 DZIP1L ADPRM DAPP1 SUMO3 MCMBP DIAPH1 SOCS5 NUP58 MPPE1 ARPC1B TAPT1 ELMO1 CHCHD7 STK39 COQ10A PDCD5 ANAPC11 MYL12B ZBTB16 ZHX1 CDC73 MPPED2 TOX PARP4 TTF2 ANKRD26 TCAIM MDM4 LRRC27 PTP4A3 ILKAP HMBOX1 ETS1 LEPROTL1 ZNF563 FAM20C GNG10 MLXIP NCK2 SPRYD3 HSD17B12 SNX33 ANXA1 OXSR1 ARL17A AP2A2 TM2D3 MAGT1 SMC5 ARHGAP26 RPS3A MAP3K9 SMIM14 NLRP3 SF3B6 SUPT3H ANKRD44 ARL4A XPA DHX40 QRICH1 HIF1A LENG8 SERPINB6 RCOR1 IFI30 PSMG4 DICER1 YIF1B UVRAG OGFRL1 MAP4K4 RP9 ZNF384 CHCHD4 SCAI TOMM5 ZNF511 FSCN1 HAUS3 RRBP1 PPIL4 SP4 HMOX1 DEAF1 NABP1 PPM1B GOLGA8A OLIG1 NEK7 USP11 SPCS3 PIM3 SMG1 HNRNPH3 G2E3 AFG3L2 CIMAP1C QSOX1 UIMC1 TIPARP USP12 TMEM165 HVCN1 TNFAIP6 GABARAPL1 PPP1R2 PIP5K1B CD74 BACH2 GAA PPARGC1B TRIM36 NRIP3 CLTC PCBP2 DNAJB6 PAIP2 QKI WSB1 STAT5B KRT10 SMPDL3A CD14 GNA15 CSDE1 DRC8 BCL11B SOCS3 CD44 SPON2 MIA3 CNTROB FAM131A FBXL3 IFNGR1 UBC YPEL5 SAMTOR FNIP1 EP300 RPS6KA1 DOCK10 PHF14 AGTRAP FCGR2A KCTD17 ZMIZ1 RRAD ITPRIP FCGR2B TNFAIP3 GRN HNRNPU DOCK11 MSL1 HES6 TMEM131 PRDX6 NAAA MTDH SAFB2 PPP1R3E PLEC RAB1A ID2 RBM34 CCPG1 TMEM170A EAF1 KCNJ2 WNT7A GGA1 UGCG CDC42EP4 IRGQ TNIP1 ABTB2 TNF SLC43A2 GSN QSOX2 RPL13 DUT RPL9 PPDPF PPP1R12C SLC38A9 ADNP TNFRSF18 NPIPB5 SQSTM1 GINM1 GPER1 RASL11A LPCAT1 S100A8 CDYL ZNF106 CAP1 FAM89A RWDD3 SRF FHIT NAMPT CHURC1 STX11 UBR4 HIVEP1 CARD19 UBE2I ZKSCAN1 PTCH2 EREG SMARCA5 CDA SMURF1 TAB2 PAG1 USP34 CSNK1D MEMO1 TNFRSF11A ANK3 HINT3 OTUD5 FUOM ZNF331 DEDD MCRIP2 BLOC1S6 NSMCE3 TRPC4AP ARID1B PHACTR2 GSAP ZFX EFNB2 WDFY3 SAR1B RBBP6 ATG2A COQ7 PPP2CA CBR1 FAAP20 MICU1 BMAL2 ZBTB7C LILRB5 MCFD2 CEP85L CDC5L GDI2 FAR2 FMR1 C1GALT1 GADD45G FAM107B GEM FOSB TMEM65 VPS25 SSBP1 EXT2 AK5 NDUFV3 TPMT SCAND1 CDC42BPB MAPRE1 SNTA1 QPCT OSBP KDM2A EMILIN2 TPST1 SMAD7 RELT ZNF292 TAX1BP1 SNX29 SLC16A6 SNRPB2 MBOAT2 NEO1 LRRC58 HBP1 SIRT2 SLC9A1 DLG1 CHD3 PLCL1 SETD5 RHBDD1 TAGAP POM121C SREK1 NDE1 NUP98 ABT1 SEMA4B CYB5D2 MZT2A COXFA4 TGS1 UBA52 C11orf58 FKBP1A CHMP6 RTKN2 KSR1 ADD1 GIMAP6 IL17RA CHKA MSL3 MYOM2 BIRC2 PRKAA1 ZC3H15 ATXN3 NT5E TMEM243 PPP4R3A RAPGEF6 ST3GAL6 WLS ACTN4 TRIB1 TIA1 CLEC4E OSBPL1A CCNT1 RAD21 ITM2B ADAMTS10 ULK1 EIF1 PSPC1 USP25 RASGRF2 OXNAD1 CTSH ESF1 CEBPA GPCPD1 RRP12 EEF1D ADK SETX FZD1 TLE1 THOC7 KTN1 INPP1 MCM10 HMGB3 COXFA4L3 BTAF1 URI1 PHF1 CXCL2 WAC EPC2 CDCA7L MTMR3 HMGXB4 SERPING1 NCAPG2 RAB30 NID1 BATF3 GZMK AP3D1 MPP7 EEIG2 RALGAPA1 RAB44 UNC93B1 CNOT1 DLEU7 PGRMC2 LDHB NDEL1 TMTC2 CCDC106 MAGOH CSTA HPSE COX6C ZEB1 RBM42 PKP4 SIK2 UBE2M PLEKHA5 BAZ2B NECAP1 PDZD8 CNIH1 CENPC SEMA3B PCGF3 HERC1 MICAL3 ORMDL1 HNRNPH1 MARK2 GK PHC1 MXD1 SECISBP2 NCOA4 CD302 WDR1 CAMLG CCSER1 CTCF ZNF438 GID8 CPNE1 PTGER4 MAPK1IP1L ACAP2 EMC10 CIRBP NFATC3 MROH1 RPGR EGR3 ZNF703 YEATS4 MOB3B CREB5 FBXL20 NTN4 TAF1D ARRDC4 COA1 PDXK ZFP36L2 RFK CLIP4 CNOT7 SMURF2 DYRK1A ACTG1 HSPA1B EPHB6 MYO1G ZNF451 RAN RAP1GAP2 RUMY1 HIPK2 CCNK PRR7 CLEC5A HECTD4 TRIM28 PHF3 DEFB1 KHDRBS2 CRISPLD2 TSHZ2 HBS1L MAP2K1 IPMK CD81 SLC16A10 MAFK SC5D ARIH1 SAP18 HSPA5 SEC16A SMIM20 CAT TCF20 PDK4 DYNLT3 AP3S2 SHTN1 DTL ZNF92 RNF125 PDK1 ZNF687 LEMD3 MLLT3 BRPF3 CBFA2T3 CEP15 KPNA4 NR2C2 DNAJA2 EPS15 RASA3 PURA RYK DAD1 CREG1 RCAN1 SLC2A4RG THOC2 MRPS24 CELF2 TNPO1 CLTCL1 GPAT4 RNF220 SETD2 ZNF207 PIEZO1 PRRG2 ATP11B SNX9 ISCA1 TCERG1 MRPL18 FCAR NIN PRKAG2 KBTBD11 RRS1 NFIX EIF2S3 SMCR8 BTF3 MED21 GDE1 NR4A2 MICU3 MBD5 DRAM2 VPS9D1 ANP32B PHF12 ENGASE NOP58 RRAS RPL28 ATF7IP EBF1 CCDC18 TMEM170B FHL1 DDX17 FMNL1 SLC3A2 HLX G3BP2 BTG1 GTF2F1 PNPLA1 GPR34 ADNP2 BCLAF1 RAB40C TTN SLC31A2 ATP1B3 SUPV3L1 DNAJA1 ZCCHC7 TOM1 CAMKK2 LPIN2 ABLIM1 SULT1A1 RSRC2 BCL7C EPB41 CTNND1 HABP4 CXCR4 FKBP5 JAK2 CEP170 PPP1R15A MYO7A HDIP1 SMARCC2 NACC2 MED16 KDM6A PDCD4 RNF7 ZHX2 BCL2 EID2 IL1B CCL4 RAB2A CHMP2A GZF1 TMEM38B JADE2 ANKRD34B PHACTR1 MIB1 IRS2 FOLR3 AGO2 CDC34 STK17A INSIG1 CAMK2B E2F5 CYFIP2 AFF3 SERPINB10 SPA17 ZNF804A KAT6B CSMD1 ANKLE2 YTHDF2 PLD3 PRKAG1 PTPN2 ACVR1 CTSZ SYNE1 BRD10 RASGEF1B CPNE8 RER1 AZIN1 SYAP1 DGKG EIF4E3 NSD1 NAF1 METTL15 FOXO3 PACS1 BEX2 COX19 UBB SH2D1B CTIF PDE7A TWF2 HNRNPF EXTL3 HRAS ZNF195 MCL1 JMY SNX32 NFX1 HDLBP RBM4 PDE8A RNMT ZCWPW2 CEP350 BIRC3 ATP6V0A1 RBM25 ZNF483 GMDS KDM1A MAPK1 SIRT1 HNRNPDL CMTM8 S1PR4 SFI1 FAF1 MEF2D PABPC1 ANAPC16 RAPGEF2 SBDS NEMF HIVEP2 FBXO11 HLA-F ITGB2 RNPS1 FAM120B HEBP1 PDS5A KLHL24 BRWD1 DMTF1 VPS13D ELK3 ACIN1 DDIT4 TCP11L2 FMNL2 ZFP36L1 WARS2 NCAM1 RHOH SRP14 HES4 PLAA C9orf72 MAPK8IP3 TUBGCP2 MYO18A PSMG2 LATS1 PAIP1 NAIP KNDC1 DUSP1 GINS2 TRA2B ZCCHC2 WDR75 SIRT6 GCNT2 CEBPB RANBP9 POU2F1 NOCT AKAP8 DDX6 CSRNP1 USP53 TRIOBP CCNY ATP9B MSL2 NEK3 COLQ TSPOAP1 UPF2 MKI67 PRNP USP49 CSTB CBX8 RBM33 UHMK1 ADAM10 EIF4B CUX1 UTY SRSF5 ZC3H18 CYTH3 PRSS23 CLK4 IFNAR1 MT2A RAB13 ROCK1 RPS6 PRP4K SPPL2A ASXL2 PAOX LAPTM4A ZNF672 SOCS6 U2AF1 BNIP3L ERC1 SAMHD1 ATG14 HSF2 ULK2 KDM6B PIKFYVE GTF2I FKBP8 TM9SF3 PRKX PTAR1 MMP14 RLF UVSSA GNB1 HNRNPA0 CLK1 TUBA1B IER5 NASP MTA2 GSPT1 SCLT1 CSNK1G3 ZNF787 STRN3 SLC25A24 AHI1 RUNX3 RNPC3 KMT2E RBM18 MXI1 TMX1 RIPK2 ENTPD4 ZNF592 DUSP8 TOP1 KIR3DL1 NAPG CHERP SOX4 RAB3GAP1 UBQLN2 CTNNB1 PLCB1 RNF216 RND1 ENOX2 DUSP2 ARHGAP24 SSBP2 VMP1 ERAP1 MEN1 DYNC1I2 ZFPL1 P4HA2 UBAC2 ZNF800 FCER2 NME2 EIF3M TPD52 REPS1 RNF44 TNFRSF10B MXD4 INTS6 JCHAIN EPS8 KLF6 SMDT1 RAB20 FGFRL1 PFN1 YBX3 PTS SAT1 UACA NUCB2 IL1RN SMARCC1 TMEM18 MFSD12 STIM2 ING2 CDC42 JMJD1C TFRC CACNB4 LDLRAD4 TGFBR2 ZFAND5 CA5B PSIP1 RGMB UBE2D1 PLPP5 FAM50A ALDOA ARK2C ATF7IP2 FBXL5 ANKHD1-EIF4EBP3 MICAL2 DOK1 MGST1 TSPYL1 ERO1B TTC19 DLG5 RPA4 S100A12 FRYL HELZ PIGA ARB2A SPARC CGGBP1 COMMD3 CCNT2 BNIP2 FYN TOR4A ACAP3 UBE3C TTBK2 SMCHD1 CAST FKBP2 NFE2L2 ELF3 PLCL2 ANPEP WNT5B DENND4C SH3GLB2 AGAP3 RERE SP3 TAS1R3 GUK1 ARHGAP22 KHDRBS1 RBM26 PPP4R2 TP53INP2 KCNC3 CDK11A CD1D EXOC3 UBR3 TMEM205 GRAP2 CALCRL ACTMAP TAF4B DGKZ MAML2 TMEM144 STEAP4 CLEC4D LSM14B RBM39 FAM91A1 ADAM19 PELI1 BCKDHA RCBTB2 GCA EDEM1 PPHLN1 TMEM263 BTBD9 ITGA5 ING1 C4orf33 GPAT3 IDI1 ATP6AP2 SRGAP2 KIAA1217 RPLP2 SUMO1 RB1CC1 AHCYL1 MZT1 FOXP1 DSC2 RARG IL6ST SLC26A6 HMGB1 RPS6KA5 FUCA2 TUBA1A DDX21 SATB1 RGL2 LAP3 REEP5 TFDP1 STT3B BAMBI PTGFRN IQSEC1 INSR CTAG2 KMT5B CDH26 CLIC3 AGFG1 MFSD2A GADD45B LCA5 HOOK3 HLA-DRB5 RIC3 ARHGAP5 GPR183 PNPLA8 B4GALT5 ZBTB10 CUL3 CSRNP2 PFKFB3 FXR1 CELF1 HMGN3 SRSF9 HMGN1 CD200 PEX11G NFKB1 KANSL1 RASA2 ZFC3H1 NXPH4 RALA TRAK1 NUDT15 KLF10 SPTAN1 NDUFC1 ASF1A MITF HEY2 ZBED11 RASSF5 PSMA2 FRMD4B PBX4 PLPP1 ZBED6 SPAG6 EXT1 AK4 EHD1 DDX3X SRD5A3 RC3H2 RNF138 NACA PPT1 MIDN ZNF618 VCAN NPAS2 ACTR10 PRRC2A MYCL ZC3H14 TLK2 TTYH2 ZBTB20 SLC25A37 DGCR6 ITGB7 UGGT2 KLF9 EIF4H TRPM4 UBE2H FHL3 NFKBIZ CNBP HUS1 MRPL11 KLF5 HIP1R CHLSN MAN1A1 E2F3 UBE3A SCAF4 XKR8 ZNF430 PTP4A2 WIPF1 HSD17B4 ACRBP SNIP1 MPHOSPH8 TRIAP1 ABHD13 PHC2 ACSL1 TRAPPC6A KLF16 FBL ATP2A3 TPT1 ECHS1 S100A9 NDUFB10 TUBB2A RORA PROK2 BICDL1 RPL26 EPHB3 TKTL2 CA2 C1orf162 SERTAD1 NCF2 SYT1 SLC25A29 ZFTRAF1 IFFO2 HERPUD1 CFDP1 RLIM RPL37 GNL1 JAZF1 RFFL STEAP3 EEF1G STRAP ZC3H8 TNIP2 ARHGAP18 BTBD2 RBMS1 STX2 AKT3 SLC24A4 NINJ1 PTX3 ZNF503 S100A11 RPS13 IQCB1 TACSTD2 RBM3 C8orf76 RBM7 FURIN DBP CPEB3 VCF1 TMEM255B TRAPPC2B RFNG GFRA2 HDGF FOXK1 NRG1 SPEN KLF3 PNRC2 P2RX4 MAP3K3 MYO9B SETD7 ZNF644 RXRA UBE2A PPP2R1A PPP1R26 BAX AKIRIN2 ALKBH7 ID3 CCNI SLC15A4 TSC22D3 LDB1 ITPR1 WDR82 TTC39C RBM17 FCN1 SOD2 HERC3 HOOK2 DNMT3A BAHCC1 XYLT1 ATF3 PLBD1 LIPN CASD1 PPP2R5A BZW2 SNRNP70 OGFR UGT8 RPP21 CDK17 IFT57 DXO KAT6A ARHGEF40 KPNA2 SP100 CAPRIN1 RAD23A CDV3 ARF6 YDJC ATP6V1G1 NKTR EDEM3 STK11 KCNJ15 PHF11 NAGPA GPR35 ISY1 STK17B CFAP20 MNT WDR47 MED30 POMK PI4KA ANKRD17 RPL34 CYB5R3 CACYBP TRIQK ATP6V0C TMEM167A LAMP2 PTOV1 ADM ZFP36 ERCC6L2 TFDP2 SLC25A23 DYM SLA SERTAD2 IVNS1ABP ENDOV RELB SLC25A25 ZNF652 ST13 ZSWIM7 METAP1 IKZF1 GAS7 FAM184A CHMP2B P2RY2 CHMP1B ZBTB1 HNRNPL ARF4 BRI3 GORASP2 UBE2J1 PLA1A SRSF11 GOLGA4 C5orf15 PSPH UBE2K CCDC88C UBE2S COX18 SEC62 LRIG1 CAPN7 CCNDBP1 ARK2N LGALS3 FEM1C FOXP3 FKBP6 CHN2 MARCKSL1 MAPK6 ING3 APBB1 BAZ1A DNM2 CNKSR2 EIF1B BCL10 BCL2A1 CHD6 PLEKHM1 CHD2 BLTP3A CEBPG FUS UBXN7 NRP2 RPP14 VPS13C SPTBN1 ATRAID HSBP1L1 TUBA4A CTBS DNAJC27 PCF11 CD300A ZNF639 CREBRF GSTO2 CORO1A PAN3 ATG7 AMFR TFEB TYK2 EIF2AK3 HTRA1 RPL22L1 YTHDC2 IER3 SCAF8 RPL12 RPLP1 PCDH9 ANKRD36 XPO4 CTDSP2 MGA RFC1 ZMAT4 SPAG9 SARAF TP53I3 MKKS AHNAK UBE2L6 CLASP2 OARD1 MDFIC SLC36A4 FTCDNL1 RPL18 STAC3 FYRD1 TDG HINT1 FXYD6 LIN7A KLF4 RAP2C DUSP16 UHRF2 STX16 RPL21 SGK1 REV3L RHOF TMED4 ZDBF2 PIK3R1 IL12RB2 ZBTB11 TRAK2 OSER1 MSRA PSMA1 HFE TM6SF1 CHST2 RBSN PBRM1 MINK1 FGD4 PMAIP1 MATK DHX9 NUDT4 ZNG1E UBE2D3 YLPM1 TESK2 CHD7 ACYP2 PLXDC2 VIM PDE4DIP DENND4A TLN1 TNRC6B NCOA3 CTTN ZNF10 BSDC1 EEF1B2 LNPEP ANKH CCDC93 FAM133B ARFGEF1 KIF5B EP400 OCEL1 PHOSPHO2 TC2N SF1 GRK6 MAFF SF3B5 NFIC ARID5B ENSA GSK3A DDHD1 RNASEK COBLL1 MS4A14 BCL3 DCP2 KLF7 KDM7A CDADC1 ERLIN2 ZNG1B ADTRP KLF13 NDUFAF4 ATG5 SMAD4 RBMX SF3B1 NPIPB4 SMAD1 PPP1R14B AMD1 SAFB PRR3 ANKRD12 RPL15 IL27 AZI2 CD55 ETF1 CMPK1 ATAD2B SLC38A2 TNFRSF14 SMG6 NEU4 KLHL15 SMIM7 RCN1 ELOVL1 CIRSR DDIT3 PELP1 LMBR1L CDK13 MCPH1 IPO8 CCDC174 CTSS EIF4A3 MADD HGF CCNYL1 MBNL2 CFL2 FAM204A RAD50 CDK4 NR4A3 ZMAT1 GGNBP2 RGS10 KBTBD8 PARP6 SRGAP2C ELK4 SCML1 CDCA7 PLAUR WDFY2 L3MBTL3 NAA16 TEX14 SIK3 SRP9 LSM12 GLT1D1 TCEAL4 ACTR3 ADGRE2 CHIC2 RHOU TMEM51 CCR6 ANO10 MAP3K11 CXXC5 RSF1 MCM7 SNRPA1 DDX39A PATJ SRSF3 IL31RA DDX19B SOX7 MZT2B NCOA6 LETM2 MAK GTF2H2 GBGT1 L3MBTL4 MKNK2 ARHGEF10L IL1R1 SLC2A9 DNAJB4 RNF187 SEC11A WHAMM MIER1 LCORL ZNF629 RNH1 TXNL1 FLNA SGMS2 MYADM BRD2 SON CRYBG3 MPC2 LDLR POR PPM1K RFX7 SECISBP2L ZNF710 HAPSTR1 HMGN2 GNAI2 WASF2 TP53INP1 CCDC170 SGK3 SESN3 TNFSF9 CAMTA1 DPYSL2 AKAP9 KGD4 FBN2 IRF2BP2 IAH1 ASXL1 PLEKHG2 ABR CD47 SACM1L PITPNC1 GPBP1L1 PLK3 NETO2 MOAP1 CD69 DBF4 KLHL8 MBTPS1 EGR1 MAP2K2 RGS2 RHOB NDUFB7 PQBP1 GARIN4 PHF10 RNF166 TIGAR KCNAB2 IGF2R ZFHX3 EIF4G2 EGR2 WDR49 NLRC5 SARNP TXNL4A SH3YL1 ZBTB43 KMT2A RELL1 RIC1 CERK ZFY CCNH DHX15 ODF2L BAZ2A GNG5 TPP2 PDE7B ARL5B IQGAP2 DUSP7 AREG LGALS9C SORL1 ASAH1 IFRD1 CFAP96 CAGE1 FOXN2 TMEM14B VEZF1 PRRG4 MFF EIF1AY KLHL11 COPS2 DNAJB1 CWC25 TNK2 RNF139 PATZ1 ACER3 PPIE PBX2 NLRP12 THEM4 MAPK7 SYNCRIP RICTOR EEA1 KCNK6 ZSWIM6 FOSL2 AP1S2 LARP4B SMIM13 PKIG TSPAN3 CLPTM1L YTHDC1 PHIP PPP1R9B NSMAF ADCY9 CTDP1 KBTBD7 SLC25A33 ZNF398 PUM3 GPBP1 TUFM ATG101 ARAP2 TNFRSF10D ANKRD42 AKT1 NXT1 MKRN1 AIMP1 KIF22 NFE2L3 RDX ZBTB44 FAM13B EFHD2 NANS BCAS2 COMMD6 TMIGD3 PIGZ EIF4G1 TMEM179B GNG7 STARD3NL LRCH3 HGSNAT ELL2 PET117 SRGAP2B DSTYK PDIA5 ITPR2 FOS EHD4 ARID3A SLC19A2 AP3S1 PHLDA2 PITHD1 FBXO33 CORO7 ANKRD36C PHLDA1 MMGT1 CREBZF NQO2 PLEKHF2 NCOR2 SRSF2 TSPAN13 EHBP1L1 WAPL SMAD2 FOXJ3 CHD1 UBXN4 AP2A1 FAM43A DUS3L ST3GAL1 APTX ZBTB24 COL19A1 USP7 PLIN3 IFITM3 SLC25A3 TCEAL3 IMPDH2 EPHX1 PHF20L1 LGALS9B FAM177A1 SLC12A2 VAPA MGAT4A RPS6KA3 LTV1 EDRF1 TFE3 COX7B NRGN PPP1R12B UBE2Z DNAJB9 STX12 STMN1 BRAF DUSP4 WDR74 RASGRP4 TRMT10C VOPP1 TFAM LRPPRC PPM1H GNAI3 PAPOLA TMEM9B PRRC2C TOB1 JARID2 CSGALNACT2 TICAM2 PLD2 CHCHD2 MYCBP2 ZNF844 SIK1 CDT1 DPH1 ELF2 RCAN3 EIF4A2 IL7R HOOK1 RNASEH1 PYURF ANKHD1 LGALS2 LILRB4 RPL41 LILRB1 ARAP1 IRF1 CYTIP ATXN7 ALDH2 SLC12A6 TNFSF10 GNAS NDUFA11 PSD4 KDM5B ATF4 SMAD3 TRA2A NR1D2 PRKAR1A ZDHHC2 ZNF273 USP10 OTUD4 UBE2D2 DYRK2 PRKD2 PLCG1 PLAGL2 RNF38 MBNL1 SLC16A7 CYCS XRN2 LILRA2 SSH2 PIK3CA RASSF3 ANKRD11 RALGAPB APPL2 MYLIP SLC39A10 APBB3 ZNF462 HMGCS1 ZFYVE16 PIAS1 PODNL1 ZNF664 ENO3 AUTS2 FOXO1 ERN1 RBPJ CDC42EP3 IQSEC2 SMUG1 PNISR DNTTIP1 DAZAP1 PCSK5 SH3BGRL PSMD3 TOMM20 MAP3K1 EGLN3 LCOR PCNX1 MORF4L1 BTG3 NDFIP1 ARHGAP30 CNTNAP2 RANBP2 NAP1L1 PID1 U2SURP PSEN2 HEXIM1 FBXL16 SLC15A3 GLS RCC2 YPEL2 CDKN1A ZNF431 OSR2 INPP4B LILRA6 CIDEB TNKS2 PACSIN2 STK24 TRPM2 STMN3 ANP32E PPP4R1 FAM222A ZMYM2 SLC7A7 TSC22D2 PCM1 EDAR EID1 RPL18A AQP9 MAP3K13 B3GNT2 ZBTB25 BASP1 LZTS3 AHR IPO7 DUS1L CAMK2D DENND6A TNFSF13B UBAP1 PPP1R10 EGFL7 ARL4C OR52K2 TSPAN4 ZBTB21 RHOG DNAJC25-GNG10 GLRX2 IFT81 MRPL55 PAK1 USP8 VCPKMT SUZ12 RWDD1 CAB39 COQ10B DDX42 MCM4 ZNF589 ATG10 SRRM1 NIM1K GAK LGALS8 HCFC1 SLC6A12 SNRPD1 SRSF10 SUCLG2 TSPYL2 USP16 TUBB4B TRAF4 BHLHE40 TLE4 LCP2 TRERF1 SASH3 CD7 ME1 TEAD2 RPS9 TOPORS ACBD6 PPP1R9A SPATA20 ARRDC3 ZNG1A HNRNPM KANSL2 CREB3L2 RGS14 ADPGK GABARAPL2 FCHO2 NFIL3 ZNF267 SENP6 TRAPPC10 EIF5 PTPRE ERO1A IRF8 SESN1 SERPINB9 DENND1A MBOAT7 CENPK TMUB2 KMT2C GIMAP8 DDX3Y MAN2A1 GYPC GRK2 ZNF516 WHR1 GPNMB ABHD6 JUND TMEM41B AHCTF1 DHX36 CAPN3 CNN2 RPS24 DUSP10 SENP2 KLHL5 PPP3CC PABPN1 PRKRIP1 RAB5B ADCY4 ABHD5 IMPA2 MEF2A TK2 RNF130 NSUN6 CRY2 MEGF6 NUFIP2 CCL3 BCL6 NFKBIA PCBP1 GNB2 DNAJC25 BANK1 HEBP2 STK32C CSNK1G2 SOS2 RBM5 RAI1 TRPM7 MIS18BP1 RNF207 C5orf24 AAK1 POM121 UQCRFS1 SH3BGRL2 SMG7 MAP4 GRIK4 FGF9 MAEA C1orf35 CHD4 ABCA1 TTC38 ODC1 PNRC1 NFE2L1 SH3GLB1 RFC2 SRRM2 ZNF148 SCPEP1 CCNL1 RAP1A METRNL YME1L1 ADAR RUVBL1 KDM3B PPP6R3 ALG13 USP15 NUP153 CBX4 ZSCAN5A PDE4B ID1 ZNF217 PPIP5K2 XKR6 DYNLL2 SLC35A2 SRSF6 CYLD GTPBP1 PDE4D UBE2F TRPV4 CTDSP1 OSM RBMS2 MAP4K1 CNOT4 RGCC VNN2 SMARCA2 EPC1 AFF4 TLK1 OBSCN C18orf32 WDFY1 BOLA1 ASH1L BTG2 CD83 SERTAD3 CSNK1A1 COIL LATS2 ESYT2 NDUFV2 NFKBIB SIRPA PRDM2 CBX5 USP24 ZNF326 FUT8 MAL MYH9 MNDA TKT GOLGA8B CEP63 ARL6IP1 SLC38A1 LRRFIP2 ANAPC15 ATAD2 MID1IP1 MAP3K8 KCMF1 JADE1 PPP3R1 HPCAL1 MACROD2 ADAP1 OTUD1 SIDT2 MCEMP1 PKMYT1 AKAP11 AP3B1 HNRNPD ZMYM6 NFAM1 RSRP1 TLR5 XPO1 CCDC126 SERINC5 CKLF HMGA1 BCL9L TMPO PTK2B RPTOR SLC22A5 DUS4L USPL1 PDSS1 HIPK1 SLC25A36 SHISA8 ZNRF2 TOP2B AZU1 DPYD JUNB KIAA0930 USP36 NTSR1 ARPC1A UBQLN1 CTBP1 REST TNFRSF12A RPS4Y1 AFF1 TNRC18 MEPCE RNF135 CXCL8 ZFR STX18 OLA1 CD300C CISD2 CCL2 EIF3E FRRS1 IFT20 DOK3 SIVA1 IMMP2L PUM2 YY1AP1 CITED2 MMADHC SLC30A5 SOCS1 ABHD11 DCAF12 NIPBL ZNF460 PAFAH1B1 KCNE1 MCM3 ARID4A RPL14 HNRNPA2B1 JUN EFCAB13 HPS3 PLK2 LMBRD1 TBCA CRTC3 UBA6 CCDC59 KDM4C GADD45A MKLN1 ERP29 ITSN2 RCOR3 PGRMC1 SNX27 RNF169 SLC4A2 CDC14A SEC24B PPM1A SHROOM1 NHSL1 LRRC23 DPH3 PKN2 IL13RA1 STK38L DTNA MLLT6 NICOL1 BRD1 MEFV PPP1R15B SPDYA WRNIP1 GPHN USP9X MDN1 PSMA6 ACSL3 TNFSF12 SPOCK1

Column: mmc1.xlsx-Table_S14-Unnamed_6
Genes (404): DOCK10 CORO1B LAMP3 S1PR5 CD69 INPP4B PARP14 S100A6 JUN CLDND1 PIM2 SARAF BACH2 CD27 SRGN ID3 MX2 RPL11 ITGB2 FYB1 CNN2 CHD2 SH2D1A FXYD2 COTL1 FHIT TNFAIP3 EIF3E CX3CR1 TTC39C LRRN3 PLSCR1 NRGN FOXP3 PBXIP1 IFIT3 ZBTB38 EFHD2 IL6ST GZMM ATM NUCB2 MPIG6B TUBB1 PTGER2 HERC5 TNFRSF1B FAM107B CASK ZNF683 PFN1 YBX3 RPL22 TGFBR3 BCL11B NCR3 RIPOR2 SYNGR1 RORC CD74 RCSD1 RNF214 RPS3A RSRP1 TBX21 CXCR4 KLRC1 CD160 MYL9 LEF1 EEF1B2 IL6R AQP3 IER2 PAG1 DENND2D AIF1 TIGIT CLEC11A TRAT1 CD4 CD99 ERN1 CMC1 SAT1 CYBA MCUB DUSP1 LTB OGT TCF7 SYNE1 TTN CAVIN2 CCR7 IL2RB CLU NCF4 FUS DGKA AOAH PRKAR2B HLA-DRB1 SP100 GNG11 TESPA1 PRF1 PABPC1 SESN3 BIRC3 VIM CCR4 RPS23 S1PR4 BTG2 IFI6 TAGLN2 CD81 TNFRSF4 PTMS IRF7 OAS3 SPARC TRIM22 AAK1 HLA-DQA1 OAS1 SPTBN1 OAS2 IL2RA HBB HLA-DRB5 EML4 GZMK PLEK RNASET2 HLA-DRA RPL12 IFI44L R3HDM4 ID2 SH3BGRL3 F13A1 KIF5C SESTD1 S100A4 IFITM1 ARL4C NKTR RGS1 NFKBIA LGALS3 ZBTB16 FOXP1 MYO1F CD8A FOS S100A11 PDE3B LYAR CAMK4 SLC38A2 IL7R FOSB NUFIP2 TYROBP SLC4A10 TSPYL2 CXXC5 PHF3 CD248 FGR MT1E GCNT4 RPS12 TTC38 PARP9 KLRD1 TSHZ2 BRD7 CD8B MAP3K7CL EOMES PECAM1 ADGRG1 PASK TIMP1 EZR CCNL1 TMEM123 IFI44 ARHGAP15 NFKBIZ RGS18 CD55 TREML1 FCER1G HLA-DQB1 CDC14A HAVCR2 LAG3 CTLA4 BST2 RPLP1 ITGA2B CDKN1B RPS6 NT5E DUSP2 C12orf75 USP18 NELL2 IFITM2 CD247 HOPX NCOA1 GMFG TLN1 RPS8 HERC6 IFI16 GNLY RPL10A ARMH1 FLNA MAL FCMR DTHD1 MYB PPP1R10 GPX1 MAML2 EPSTI1 KDM6A TRABD2A IL18RAP HLA-DPB1 SPON2 ZFP36L2 GYPC OXNAD1 CD82 GBP2 PLP2 F5 TNFSF10 CD28 PGM2L1 GZMA NCOR2 ITGA4 PHACTR2 GNPTAB CST7 DTX3L RPL30 CCL4L2 UCP2 RPL32 IL12RB2 JUNB FCRL6 PIK3IP1 IKZF2 GSTK1 SATB1 GBP5 GPR183 ARID5B GADD45B IL10RA ADAR DDX60L N4BP2L2 ABLIM1 FCGR3A CCL5 CEBPD MT2A CLIC3 STAT2 RGS10 MAP3K1 RSAD2 USP15 ANXA2 SORL1 TNRC6B GBP4 KLRB1 UBE2L6 CMPK2 PRSS23 RTKN2 ISG20 ANXA1 LEPROTL1 MT-ND3 ZEB2 MYOM2 SP110 SPOCK2 VCL CITED2 CTSC FCRL3 TAB2 CD300A XAF1 PELI1 NPM1 SYTL2 NOSIP GLS RPL9 LGALS9 RPS5 STAM CD63 CLIC1 CXCR3 GP9 CELF2 CD38 MT1F DDX17 RPS4Y1 PLCL1 HNRNPH1 CCL4 NDFIP1 ISG15 SERINC5 LGALS1 ACTN1 KLRF1 ALOX5AP MX1 MATK SAMD9L PDE7A KLRG1 ITGB1 LIMD2 AHNAK KMT2C SYNE2 LYST LST1 THEMIS LIMS1 FXYD5 IER5 RPL35A HCST LGALS3BP DDX60 COLQ XCL2 GZMH SAMD3 SLFN5 STAT1 SAMHD1 NKG7 TBC1D4 RPL39 SMCHD1 ACTG1 LDLRAP1 HLA-DPA1 RUNX3 MYBL1 RCAN3 JAML SCART1 PPP1R15A ANK3 CRIP2 KLF6 LY6E GPR65 SHMT2 FGFBP2 DPP4 S100A10 SELL TMSB4X EIF2AK2 APOBEC3G GBP1 ZFP36 GZMB LTK TRADD S100B CTSW IFI35 KLRC3 RPS13 RPL5 PPBP LAIR2 ETS1

Column: mmc1.xlsx-Table_S15-Differential_up-regulated_genes_and_their_shared_frequencies_in_different_T_cell_subpopulations
Genes (1033): RBMX RUNX2 MAPK1 CDKN1B MINK1 REST RERE CD3D ANXA6 RRAS2 C16orf54 ACTB HLA-C NPAT CCL3 DDX6 KLRG1 CD28 RASAL3 THAP11 LNPEP ADD1 FGR IVNS1ABP NDUFAB1 SSBP3 CAPNS1 ATP2B4 ATP5F1B GLG1 MKNK2 NFKB1 R3HDM2 BTN3A1 NCKAP1L CITED4 DEF6 SELENOT MGAT1 DUSP1 BTAF1 VPS26B ATP8B2 PLCB2 ELK4 ST6GAL1 NLRC5 MFNG HGS ATM NENF TUBA1B ANAPC5 MAP2K2 MKRN1 CD3E S1PR5 SMAD4 CDV3 NFATC3 HLA-DQA2 YLPM1 ITGA6 AK5 ATF7IP EOMES LY6E PIK3R1 CCNG1 MAP3K2 PLEKHG3 CCT7 ADAM8 GPR183 KLF2 ARFGEF1 LSM14A MAP3K1 ATXN7 PECAM1 SSR2 HNRNPH1 SRPK2 HFE HIVEP2 FCER1G G3BP1 CAPN1 MSL1 SLC15A4 FHIT UBQLN2 PTBP1 TSR3 ARL8A TNFAIP3 PPP1R10 ZNF639 TACC3 PBRM1 CD69 SF3A2 BCL2 SBDS GMIP RETREG1 SLAMF7 SSBP4 NEK7 NRBP1 TM9SF3 ITGA4 IL7R HACD4 SF3B4 HBB WAS COPA MAP4K1 ARHGEF1 CDK5RAP3 TPP1 BST2 ARAP2 FKBP5 USP24 MYBL1 BLTP1 UBR2 KIDINS220 PREX1 ABHD17A UCP2 TNKS2 PRKX MYLIP CD248 GZMK LAG3 SATB1 GDI2 GHITM DYNLL2 KPNA4 RBMS1 ATP2A3 COPB2 CALM3 BCL7C PURA NAP1L4 RAB8B HSPA5 SNRNP200 ATP5PB KDM4C PHF3 DIDO1 NR4A2 EPS15 GLIPR2 WBP2 SRSF7 CYTIP LAMP1 HSP90AB1 PITPNC1 NUFIP2 SNRNP70 ZEB2 GDI1 FGD3 ITCH PRKCA UBE2Z FERMT3 NDUFA11 RNPEPL1 MAT2B MARK2 CYFIP2 PABPN1 PDIA3 CLDND1 ARL6IP5 MYC S1PR4 MAP2K3 ABCC1 CYBC1 RAD21 WAC RESF1 STIM2 GRK6 DUSP2 LAIR1 TOB1 PTMS SPOCK2 RNF220 KLRC1 ITM2A UBQLN1 SLC2A3 GRAMD1A DDB1 HECA RAB18 MLLT6 KAT6A FAM117B MYO1G FAM120B FXYD5 IRF2BP2 PTP4A2 GLS CEBPB SLK KMT2C KLF3 ITPKB PABPC1 NOLC1 CTBP2 CAB39 BHLHE40 SNRK PPP1R18 BUB3 GRAP2 ARHGEF18 PCED1B TGFBR2 PPP3R1 EMP3 TINF2 ITGB7 VOPP1 CITED2 GPI INTS6 ZFP36 RASGRP1 UBR4 RAB5B STK39 PKN1 FMNL1 TWF2 SIN3A DOCK10 TENT5C SFPQ MIDN TMEM248 SNF8 MEX3C STK24 BCL2L1 PRF1 HDAC1 GBP4 GK5 FYN CEP350 RGCC NFKBIA NUP98 G6PD SPTBN1 TMEM203 DUS1L SNX3 PFKL AP3D1 PICALM RALBP1 NFKBIZ SORL1 S1PR1 CALHM2 PRKCH MYO9B XRCC5 ERO1A ZNF91 PIK3IP1 NKG7 ITGAL UBE2M SET LEPROTL1 LPCAT1 ARF6 MVP RAN ZBTB11 EIF4G1 MFSD11 SERPINB1 AKT3 CMIP TTN PXN GBP2 SH3GLB2 PPP2R1A PTEN PDE3B DAZAP1 IER5 EIF3L NCK2 ZMYND11 CHD1 LSR KANSL1 CERK PLCL2 RNF166 DDIT4 MARK3 MYL12B LRPPRC FNTA POM121 ARHGAP4 BZW1 HLA-DRB5 TSPAN14 APBB1 SRRT CXCR4 MDFIC IFNG YPEL3 CCND3 FAM117A NFX1 RNF126 AKNA RGS1 AP1G2 SRM BAZ2A IGF2R SOCS1 CCT8 CCL4 LFNG MCM3AP RABGAP1L BRD4 RBX1 SUPT6H ARRDC2 ASH1L PTPN6 RHOH PCBP1 NUMA1 WAPL TSPYL1 SNX9 GOLPH3 CALR ASAH1 EHD1 CUL3 KCNA3 HNRNPU IER5L CD300A PUM1 MALT1 USP25 LDB1 APOBEC3G ARHGAP45 CCDC88C CORO1A BRD10 COPG1 P2RY8 DGKZ GORASP2 IQGAP2 FCRL6 LARP1 ARL4C SMAP2 TAF15 DNAJC21 BAX MAT2A LTK PTPRA PTPN12 PDS5A BOD1L1 SRSF9 TPST2 TRPC4AP SYT11 DYNC1H1 BCL9L SHISA5 NRIP1 KMT2A NDUFS2 S100A11 TRIM44 VAV3 WNK1 FTH1 DNAJB1 PLCL1 ACTR2 NDUFC1 ELK3 STK17A SLFN12L CXXC5 CD63 TSC22D4 MZT2B IL2RB GADD45B MAPKAPK2 KRT10 RASGRP2 FKBP8 TUBB CCT5 DDX5 SMCHD1 CD4 YBX3 CD47 TRIR MRFAP1L1 HNRNPK SMARCC1 RGS3 STK10 COTL1 TOP2B RAC1 ATP6V0E1 PSD4 SSU72 CTDNEP1 STK26 PPP1R16B UBC ITK INPP4A IQGAP1 JUN CLSTN1 PIK3CD USP34 CCNDBP1 CPD RNF44 TSC22D3 EFCAB14 EWSR1 CLTA EIF4G3 CX3CR1 OSBP LDLRAP1 TM9SF2 PTPN18 RBM15B SYTL1 ADH5 FGL2 LAPTM5 CCL4L2 LIX1L ERAP2 QRICH1 RELA RBBP4 IL6ST PLEKHF1 FAM107B ORAI1 BRI3 NFATC2 GPR65 ZAP70 KLRF1 CD27 BRD2 EEF2 STAT5B ACSL5 ARHGAP26 OGA DGKA FLII RRP36 HLA-E PCNX1 TNFRSF1A RIN3 NMUR1 FGFBP2 LEF1 LCP2 LDHA MAPK1IP1L CLIC1 PPP2R5A SELL CXCR6 PASK CD8A TXNL4A CD81 COL6A2 JUNB ANKRD13A FOXO1 MATK NR1D1 AUTS2 ABI3 ARMH1 CLEC2B PSMB1 PGK1 CMTM7 GIMAP4 SETD5 IKZF1 CALM2 KHDRBS1 TMEM238 ERGIC1 CYTH1 TRABD MFHAS1 HIPK2 NSMCE3 ASXL1 SPN ZBTB7A WDR1 MYOM2 BRD7 SUN2 ATP6V0D1 CASP8 CD164 EIF4G2 HNRNPD FUBP1 CYB5R3 ZFPM1 KIF5C RBM38 PARP4 DIAPH1 MGAT4A MYADM STAT1 CD6 UBA1 ITGB2 SAMHD1 DDX3X GTPBP6 ERN1 CAP1 GANAB PIM1 RASA3 CYBA GNAS TMPO NCOA1 BAG6 DOK2 STT3A SDHC BIN1 TMSB4X ETS1 CTLA4 APMAP XBP1 ID2 LAIR2 SASH3 SEMA4D PHACTR2 GSPT1 EIF2S3 KLF9 SERINC3 OAS2 PPM1M PRNP EIF1 HNRNPAB DDX42 INPP5D PARP10 SLC20A1 PDCD7 PFN1 FCGR3A CXCR3 PELI1 SUB1 LINS1 MPRIP TAGAP PTPRJ EFHD2 GATAD2A ZYX PACS1 PIP4K2A OGFR COPZ1 RHOF KLF13 UBTF PTPRC CD99 CDK13 PRKCB YWHAH CANX GRK2 YWHAZ KXD1 VCL PTK2B SAT1 ARHGDIA HEXIM1 CCM2 OS9 CYCS R3HDM4 ZFP36L1 ANKRD11 XPO6 ESYT2 UTRN PLEKHO1 TNFAIP8 KIR3DL1 IQSEC1 STT3B CD53 XRN1 CSRNP1 UBE2S MAP2K1 NDUFA13 DNM2 TTC19 AXIN1 URI1 PPP6R1 SMAD2 FAM50A OGT RANBP9 CMPK1 DENND4C LARP4B ARIH1 CYLD SLC38A2 SND1 MAP7D1 ARHGEF6 KIR3DL2 PTGER4 SLFN5 ANXA2 SERTAD1 MAGED2 LGALS1 CDC42SE1 IL10RA SYNC LRP10 PIM2 MAML2 BIN2 TMBIM1 MTA2 PARP8 CCNL2 BIRC6 NHERF1 CTCF GSK3A ATP1A1 RASSF5 UBB CEP120 FAM89B RAB7A KIAA2013 HMGA1 E2F4 HERC1 PHC3 MAN1C1 FOXP3 ELOVL1 OGDH CASK GZMH CSNK1G2 GIMAP6 ZBTB25 QKI SRSF2 MTSS1 VPS13C ALYREF CBLB DENND2D ZFP36L2 HNRNPF ZNF652 ZBTB16 CD48 GLRX5 PRKACB NCR3 NONO TCF7 DOCK2 SPON2 CTDSP1 SUPT16H MYH9 CEMIP2 PSMD8 CBLL1 UBE2R2 RAD23B SLAMF6 MBD2 GLUL PPP1R35 CTSW TRIM28 PTGER2 EIF5 FBRS DCAF5 GIMAP2 PSMB8 SETD2 SERINC1 TLE4 UBE2H CD55 JADE2 MAP4K4 GLCCI1 PRRC2B SF3B1 GNLY CBX4 PLCG1 ACTR3 GNAI2 WDR82 ERCC5 ADGRG1 DDX24 RBM26 DBP SLC25A3 FOS NBEAL2 ZBTB1 WTAP ACTN4 SRRM2 ARHGAP25 TUBB4B EEIG1 SYTL2 LCK PDCD4 WHAMM VIM CDK17 TRAT1 CLIC3 LYN CABIN1 CHMP7 ARRB2 SRGN JUND MED15 MCTP2 PDE7A NIN BRK1 ZNF217 GIMAP7 ARHGAP30 AKAP13 ADAR IPO7 CCNY NCOA4 BACH2 DYRK2 SF1 STUB1 RAP2A FCRL3 ACTN1 RCAN3 TLN1 MACF1 SYNE1 HEBP2 MAN1A1 TAP1 MTPN BTG1 COLQ SRI RETREG2 GBP5 AKAP17A ARID5B ESYT1 CPSF6 MMP24OS TRANK1 TNFSF8 CD5 MSN PIK3AP1 IL16 ARCN1 AHNAK POLR2A PSAP NUP210 ADAM10 TAF10 CD7 ATP8A1 CHD3 PBXIP1 METRNL CDKN2D RORC ADA2 NUCLEOLIN LASP1 SIPA1 ACTG1 ACADVL AKT1 TXNIP SETX PNRC1 VEGFB ANXA1 EZR WIPF1 SRP9 LCP1 HLA-F TPP2 IFNGR1 GNB2 LPXN MARCKSL1 PPDPF CTR9 PLEC MAZ GNB1 TRIM22 C1orf162 SELPLG CRYBG1 TNFRSF1B YBX1 CEBPD LLGL2 PNP CD247 MXD4 BPTF STK38 IL12RB2 TSPYL2 PPP1R14B UBL3 ARHGAP9 DOCK11 TAB2 RNF187 CHST11 FAM120A SMARCA2 PLCB1 TUBA4A HNRNPUL1 CCR7 UBALD2 STARD7 EHBP1L1 CTSC PIGT GNG2 HNRNPL TACC1 PRSS23 MCL1 IER2 RPN2 DDIT3 IRF1 SPEN FBXW5 TBX21 RIC1 ARID1B LTBP3 FLNA EIF4EBP2 PTOV1 CMTM3 RNF4 PRPF8 ATP5F1A KIF21B IKZF2 SLC4A10 HDGF RAPGEF1 ODC1 SOCS3 EIF3B ITGB1 ERAP1 GPSM3 GNA13 ATXN2L HSPA8 SCAF4 IL18RAP RAC2 PRDM1 TESPA1 RUNX3 CISH THEMIS NME3 FOSL2 TIMP1 TGFBR1 PSMA5 TASOR TMEM259 RAP1B SPTAN1 CTDSP2 SF3B3 TRAPPC10 MAP4 SH2D1B SMARCC2 PRRC2A CSDE1 BTG2 SUZ12 CNBP FDFT1 GZMB TAGLN2 SLC2A4RG CGGBP1 CTNNB1 CAPRIN1 MZT2A DDHD1 STOM BTN3A3 APBB1IP ARID5A BLOC1S4 ACLY ZBTB38 SLC3A2 FCMR CSK LATS1 FLI1 AKAP8L ZNF276 SH2D2A PABPC4 CLTC PPP4R3A ANKRD13D CTBP1 DDOST CARD11 SF3A1 NR1D2 PRKD2 UBN1 SAMD3 AQP3 SNRPG
